Paper: PMC11520887
Source: Rummagene, which extracts columns of genes from supplementary tables. Genes are given as human symbols even where the study used another organism, and not in the table's order.

Column: 40035_2024_445_MOESM1_ESM.docx-0-Primer
Genes (9): SREBF2 CD74 HMGCS1 PLIN1 CCL8 GAPDH IL10 HMGCR SQLE
